Paper: PMC8379442
Gene lists read by software from the paper's tables and supplementary files (Rummagene). Names were converted to human gene symbols, whatever the organism studied; row order is not kept.

Column: mmc5.xlsx-Full_list_DEmiRNA-targets__r-Unnamed_5
Caption: with references and correlation coefficient values between miRNAs and target mRNAs is presented in **Supplemental File 5**  Supplemental File 5Integrative miRNA-mRNA expression analysis
Genes (356): ABCB1, ABHD2, ACO2, ADAM10, ADAM17, ADAMTS4, ADAMTS5, ADCY6, AGPAT2, AKT3, ALDOA, ANK3, ANXA3, APC, APLNR, AREG, ARF1, ARG1, ARHGAP12, ATF1, ATF2, ATF6, ATG14, ATG4A, ATG4B, BCAM, BCAP31, BCL2, BCL2L11, BCL2L12, BCL2L2, BCL6, BDNF, BIRC7, BMF, BMP10, BMP2, BMP4, BNIP3, BRCA1, BRCA2, BRD4, BRINP3, C1QTNF9, CACNA1E, CADM3, CAMK2B, CAMK2N1, CASP2, CCL22, CCN2, CCNA2, CCND1, CCND2, CCNE1, CCNE2, CCR7, CD274, CD38, CDC25A, CDH6, CDIP1, CDK1, CDK6, CDK8, CDKL1, CDKN1A, CDKN1C, CIAPIN1, CIZ1, CLDN8, CLTA, CLTC, COA1, COL1A1, COL4A1, COPB2, CPEB1, CREB1, CTNNB1, CTNND1, CXCR4, CXCR5, CYP3A4, DDR1, DKK1, DLL4, DNMT1, DPYSL5, E2F2, ECE1, EGFR, EGR1, EGR2, EIF4E, ELK1, ETS2, ETV6, EZH2, FAF1, FASN, FAT1, FBXL7, FBXW7, FGF7, FGFR1, FGFRL1, FKBP5, FLOT1, FLOT2, FOSL2, FOXF1, FOXK2, FOXO1, FOXO3, FOXP2, FRS2, FZD6, FZD8, GABARAPL1, GHR, GLI2, GLUL, GNAI3, GPC3, GSKIP, GSTM1, HAS3, HCN4, HDAC2, HDAC4, HDGF, HIF1A, HMCN1, HMGA1, HMGA2, HMGB1, HMGN5, HNF1B, HNF4A, HOXA1, HOXA9, HSPA5, ICAM1, IFNA1, IGF1, IGF1R, IGF2BP1, IKBKB, IL17A, IL1A, IL22, IL6, IL6ST, INPP5B, IRAK1, IRAK2, IRF5, IRS1, ISL1, ITGA2, ITGA6, JAG1, JAK1, JAM3, JUN, JUNB, KCND2, KCNN3, KIF3B, KITLG, KLF2, KLF4, KLF5, KLF6, LACTB, LAMC1, LDHB, LDLR, LEF1, LEMD3, LGALS9, LIF, LIN7C, LLGL1, LPAR3, LPIN1, LRP6, MAFG, MAGT1, MAML1, MAP3K11, MAP4K3, MAPK13, MAPK8IP1, MAPT, MARCHF8, MASP1, MCF2L, MCL1, MDM4, MET, MFN1, MMP14, MMP16, MST1, MTDH, MTSS1, MUC4, MYBL2, MYC, MYD88, MYRF, NACC1, NDRG1, NDRG3, NDUFA13, NEK5, NF2, NKX2-2, NLRP3, NLRX1, NOS1, NOTCH1, NOX4, NRP1, OGT, OLR1, OSER1, OXTR, PABPC1, PAK1, PAK4, PAK5, PALS1, PAX2, PDCD4, PFN2, PIAS3, PIK3C3, PIK3CA, PKMYT1, PLCB1, POLD3, PRDM1, PRKCA, PRRX1, PSMB8, PSMD10, PTEN, PTHLH, PTPN4, PTTG1, PUM1, PYCR1, PYGB, RAB14, RAB18, RAB31, RAB9A, RARB, RASA1, RBFOX2, RBPJ, RECK, REL, RELA, RHOB, RIPK3, RND1, RND3, ROCK1, RUNX2, RUNX3, S1PR1, SACK1F, SATB2, SCN1B, SDC1, SENP1, SERPINH1, SESN2, SIRT1, SIX1, SKA1, SKIL, SLC2A1, SLC52A3, SMAD1, SMAD2, SMAD3, SNAI1, SOCS1, SOCS3, SOD2, SOS1, SOX12, SOX2, SOX4, SPI1, SPIN1, SPOCK1, SPRY4, SRCIN1, SRF, STAT3, STC1, STMN1, STRA6, SYNE1, TAB2, TAOK1, TBX1, TBX5, TET2, TGFBR1, TGFBR2, TGFBR3, THRSP, TIMP3, TIMP4, TIPARP, TLR2, TLR3, TLR4, TM4SF1, TMEM9, TNF, TNFSF11, TNIP2, TRAF6, TRIM28, TRPM8, TSC1, TUG1, TWIST1, TXNIP, UBE2B, UGT2B15, UGT2B4, UGT2B7, VASP, VAV3, VEGFA, WASL, WNT1, WNT5A, XBP1, XIAP, YAP1, YES1, YWHAZ, YY1, ZEB1, ZNF503, ZNRF3
